Paper: PMC2770569
Gene lists read by software from the paper's tables and supplementary files (Rummagene). Names were converted to human gene symbols, whatever the organism studied; row order is not kept.

Column: 1471-2407-9-368-S2.XLS-Blad1-Gene
Caption: resistant and nine sensitive, to explore gene expression of the five genes EVI1, MDS1, SH3GL**2**  Additional file 2Primer sequences. Primers sequences for the target genes in the QPCR analysis  Click here for file
Genes (4): ABCB1, MECOM, SH3GL2, SH3KBP1
